Paper: PMC4415297
Source: Rummagene, which extracts columns of genes from supplementary tables. Genes are given as human symbols even where the study used another organism, and not in the table's order.

Column: 13062_2015_Article_51.pdf-9-Gene
Genes (31): FST FOXM1 PREPL SLC38A7 CHRDL1 MYBL2 TPX2 NUSAP1 LMBRD1 ZBED2 NOCT GINS2 PID1 CTSV CERCAM TOX RCAN2 CMIP RAPGEF5 GTSE1 KCNS3 PARM1 GET1 BMP1 PDPK1 BRD4 CDT1 TMEM243 ALDH6A1 KIF18B ABCA8
